Gene lists read by software from the paper's tables and supplementary files (Rummagene). Names were converted to human gene symbols, whatever the organism studied; row order is not kept.

Genes (8): CAPN1, GPER1, GZMA, HMGB1, IL1RN, NLRC4, NLRP3, UTS2
Column: fphar-13-848939.nxml--Gene
Caption: 0.795 (95% CI 0.721–0.868) (Figure 3E). The coefficient of eight genes were showed in **Table 5**  The coefficient of eight genesGPER1GZMAHMGB1IL1RNNLRC4NLRP3UTS2CAPN1

Paper: PMC9169094
